Paper: PMC6539552
Gene lists read by software from the paper's tables and supplementary files (Rummagene). Names were converted to human gene symbols, whatever the organism studied; row order is not kept.

Column: ijms-20-02136.nxml--Unnamed_0
Caption: and the kind of modification (monomethylarginine, MMA; asymmetric dimethylarginine, ADMA, or symmetric dimethylarginine, SDMA) (**Table 5**)  Arginine methylation sites identified in tubulins of other organisms, their sequence environment (−6/+6 peptide) and corresponding sequences in P. lividusProtein NameTUBA1BTUBA4ATUBA3CTUBB2ATUBB2BTUBB3TUBB2CTUBB4TUBBYFL037WTUBB8α tubulinβ tubulin 5
Genes (7): PRMT7 PRMT3 PRMT5 PRMT1 CARM1 PRMT2 PRMT6

Column: ijms-20-02136.nxml--Unnamed_4
Genes (9): TUBA3C TUBB2A TUBB TUBB4B TUBB8 TUBA1B TUBB3 TUBB2B TUBA4A
